Paper: PMC3689754
Source: Rummagene, which extracts columns of genes from supplementary tables. Genes are given as human symbols even where the study used another organism, and not in the table's order.

Column: pone.0066574.s003.xls-365_genes-Table_S1_List_of_365_initially_selected_genes_with_annotations
Caption: genes susceptible to be implicated in tumorigenesis and prognosis relevance in various cancers (supplementary **Table S1**)  List of 365 initially selected genes with annotations.(XLS)  Click here for additional data file
Genes (341): ABCB1, ABCC1, ABCG2, ACTA2, ACTN4, ALK, ANGPT1, ANGPT2, ANXA6, APOD, AREG, ASCL1, AURKA, BAK1, BAMBI, BBC3, BCL2, BCL9, BCL9L, BIRC5, BMI1, BMP2, BMP4, BMP7, BMPR1A, BTC, BTRC, BUB1, BUB1B, CAMK2B, CAMP, CAV1, CAV2, CCN2, CCND1, CCNE1, CCNE2, CD24, CD36, CD44, CDH1, CDH11, CDH13, CDH2, CDK20, CDKN1A, CDKN1B, CDKN1C, CDKN2A, CDKN2B, CER1, CHAD, CHI3L1, CHRD, CHRDL1, CLDN1, CLDN4, CNP, COL1A1, COL1A2, COL4A1, COL6A1, COL6A2, CSF1R, CXCL12, CXCL8, CXCR4, DCX, DHH, DISP1, DISP2, DKK1, DLG1, DLG2, DLG3, DLG4, DLGAP5, DLL1, DLL3, DLL4, DLX1, DLX5, DNMT3B, DSP, DTX1, EGF, EMX1, EPCAM, EPHA7, EPHB2, EPHB3, EREG, ESRRB, EZH2, FABP7, FGF2, FLT1, FLT4, FN1, FOS, FOXA2, FOXC2, FOXD3, FOXE1, FOXM1, FST, FZD1, FZD10, FZD2, FZD3, FZD4, FZD5, FZD6, FZD7, FZD8, FZD9, GAD1, GAD2, GAS1, GFAP, GLI1, GLI2, GLI3, GLI4, GLIS1, GLIS2, GLUL, GNL3, GPSM1, GPSM2, GSC, GSX2, HBEGF, HES1, HEY1, HEY2, HGF, HHAT, HHIP, HIF1A, HOXC9, HSPG2, ICAM1, ID1, ID2, ID3, ID4, IGF2, IGF2R, IGFBP2, IGFBP3, IGFBP4, IGFBP5, IGFBP6, IGFBP7, IHH, IL6, ILK, JAG1, JAG2, JUN, KDR, KIF27, KIT, KLF4, KMT2A, KRT14, KRT18, KRT19, KRT5, KRT7, KRT8, L1CAM, LAMA1, LAMA4, LAMB2, LEF1, LGI1, LGR5, LLGL1, LLGL2, LPL, LRP1B, LRP2, LRP6, LYVE1, MAD2L1, MDK, MET, MGMT, MMP11, MMP13, MMP14, MMP2, MMP3, MMP7, MMP9, MPP4, MSI1, MSX2, MT-CO2, MTSS1, MUC1, MYC, NANOG, NBL1, NCAM2, NEK2, NES, NEUROD1, NEUROG2, NF1, NKX2-1, NKX2-2, NKX6-1, NOG, NRG1, NRG2, NRG3, NRG4, NRP1, NRP2, OCLN, OLIG1, OLIG2, PARD3, PARD6A, PDGFA, PDGFB, PDGFRA, PDGFRB, PDPN, PGF, PLAT, PLAU, PLK1, POSTN, POU3F1, POU5F1, PRKCI, PRKCZ, PROC, PROCR, PROX1, PTCH1, PTCH2, PTH1R, PTN, PTPN11, PTPRA, PTPRZ1, RAB23, RET, RING1, S100A4, S100A8, S100A9, SCRIB, SDC1, SDC4, SERPINE1, SERPING1, SFRP1, SFRP2, SFRP4, SFRP5, SHH, SLC1A3, SMC3, SMO, SNAI2, SOX1, SOX10, SOX2, SOX4, SOX9, SPARC, SPP1, SRI, STK11, STK36, STMN1, STMN2, SUFU, SULF1, SULF2, SUZ12, TAGLN, TBX3, TCF7, TCF7L1, TCF7L2, TEK, TGFA, TGFB1, TGFB2, TGFB3, THBS1, THBS4, TIMELESS, TIMP1, TIMP2, TIMP3, TIMP4, TJP1, TLE2, TNC, TOP2A, TPM1, TUBB, TUBB3, TWIST1, VCAM1, VCAN, VEGFA, VEGFB, VEGFC, VEGFD, VIM, VTN, WIF1, WNT1, WNT10A, WNT10B, WNT11, WNT16, WNT2, WNT2B, WNT3, WNT4, WNT5A, WNT5B, WNT6, WNT7A, WNT7B, WNT8A, WNT9A, WNT9B, YBX1, ZEB1, ZEB2

Column: pone.0066574.s003.xls-365_genes-Unnamed_2
Genes (360): ABCB1, ABCC1, ABCG2, ACTA2, ACTN4, ALK, ANGPT1, ANGPT2, ANXA6, APOD, AREG, ASCL1, AURKA, BAK1, BAMBI, BBC3, BCL2, BCL9, BCL9L, BIRC5, BMI1, BMP2, BMP4, BMP7, BMPR1A, BTC, BTRC, BUB1, BUB1B, CAMK2B, CAMP, CAV1, CAV2, CCN2, CCND1, CCNE1, CCNE2, CD24, CD36, CD44, CDH1, CDH11, CDH13, CDH2, CDK20, CDKN1A, CDKN1B, CDKN1C, CDKN2A, CDKN2B, CER1, CHAD, CHI3L1, CHRD, CHRDL1, CLDN1, CLDN4, CNP, COL1A1, COL1A2, COL4A1, COL6A1, COL6A2, CSF1R, CXCL12, CXCL8, CXCR4, DCX, DHH, DISP1, DISP2, DKK1, DLG1, DLG2, DLG3, DLG4, DLGAP5, DLL1, DLL3, DLL4, DLX1, DLX5, DNMT3B, DSP, DTX1, EGF, EGFR, EMX1, EPCAM, EPHA7, EPHB2, EPHB3, ERBB2, ERBB3, ERBB4, EREG, ESRRB, EZH2, FABP7, FERMT1, FGF2, FLT1, FLT4, FN1, FOS, FOXA2, FOXC2, FOXD3, FOXE1, FOXM1, FST, FZD1, FZD10, FZD2, FZD3, FZD4, FZD5, FZD6, FZD7, FZD8, FZD9, GAD1, GAD2, GAS1, GFAP, GLI1, GLI2, GLI3, GLI4, GLIS1, GLIS2, GLUL, GNL3, GPSM1, GPSM2, GSC, GSX2, HBEGF, HES1, HEY1, HEY2, HGF, HHAT, HHIP, HIF1A, HOXC9, HSPG2, ICAM1, ID1, ID2, ID3, ID4, IGF2R, IGFBP2, IGFBP3, IGFBP4, IGFBP5, IGFBP6, IGFBP7, IHH, IL6, ILK, JAG1, JAG2, JUN, KDR, KIF27, KIT, KLF4, KMT2A, KRT14, KRT18, KRT19, KRT5, KRT7, KRT8, L1CAM, LAMA1, LAMA4, LAMB2, LEF1, LGI1, LGR5, LLGL1, LLGL2, LPL, LRP1B, LRP2, LRP6, LYVE1, MAD2L1, MDK, MET, MGMT, MKI67, MMP11, MMP13, MMP14, MMP2, MMP3, MMP7, MMP9, MPP4, MSI1, MSX2, MT-CO2, MTOR, MTSS1, MUC1, MYC, NANOG, NBL1, NCAM2, NEK2, NES, NEUROD1, NEUROG2, NF1, NKX2-1, NKX2-2, NKX6-1, NOG, NOTCH1, NOTCH2, NOTCH3, NOTCH4, NREP, NRG1, NRG2, NRG3, NRG4, NRP1, NRP2, NUMB, OCLN, OLIG1, OLIG2, PARD3, PARD6A, PDGFA, PDGFB, PDGFRA, PDGFRB, PDPN, PGF, PLAT, PLAU, PLK1, POSTN, POU3F1, PRKCI, PRKCZ, PROC, PROCR, PROM1, PROX1, PTCH1, PTCH2, PTH1R, PTN, PTPN11, PTPRA, PTPRB, PTPRD, PTPRS, PTPRZ1, RAB23, REST, RET, RING1, S100A4, S100A8, S100A9, SCRIB, SDC1, SDC4, SERPINE1, SERPING1, SFRP1, SFRP2, SFRP4, SFRP5, SHH, SLC1A3, SMC3, SMO, SNAI1, SNAI2, SOX1, SOX10, SOX2, SOX4, SOX9, SPARC, SPP1, SRI, STK11, STK36, STMN1, STMN2, SUFU, SULF1, SULF2, SUZ12, TAGLN, TBX3, TCF7, TCF7L1, TCF7L2, TEK, TGFA, TGFB1, TGFB2, TGFB3, THBS1, THBS4, TIMELESS, TIMP1, TIMP2, TIMP3, TIMP4, TJP1, TLE2, TNC, TOP2A, TP63, TP73, TPM1, TUBB, TUBB3, TWIST1, VCAM1, VCAN, VEGFA, VEGFB, VEGFC, VEGFD, VIM, VTN, WIF1, WNT1, WNT10A, WNT10B, WNT11, WNT16, WNT2, WNT2B, WNT3, WNT4, WNT5A, WNT5B, WNT6, WNT7A, WNT7B, WNT8A, WNT9A, WNT9B, YBX1, ZEB1, ZEB2
